Paper: PMC11919062
Source: Rummagene, which extracts columns of genes from supplementary tables. Genes are given as human symbols even where the study used another organism, and not in the table's order.

Column: 8892833.f1.docx-0-Gene_or_Chromosome
Genes (15): ACTC1, DES, GLA, LAMP2, LMNA, MYBPC3, MYH7, MYL2, MYL3, PRKAG2, PTPN11, SCN5A, TNNI3, TNNT2, TPM1
